Paper: PMC5789701
Gene lists read by software from the paper's tables and supplementary files (Rummagene). Names were converted to human gene symbols, whatever the organism studied; row order is not kept.

Column: 13059_2017_1385_MOESM4_ESM.xlsx-Gene_Sets-Shared
Caption: commonly upregulated when comparing either c1 or c2 to c3–5 (Fig. 2c, Additional file **4**)  DE Analysis. DE analysis results as described in “Methods,” including contrasts for c1 vs c3–5, c2 vs c3–5, c1 vs c2, and intra-c1 exposure differences. Numbers of cells in each comparison are printed above log-fold-change columns. Gene sets from Fig. 2c are included. (XLSX 3450 kb)
Genes (121): ANKRD22, ANPEP, ANXA2, ATF5, ATP2A3, BANK1, BLK, CD19, CD274, CD52, CD79A, CD79B, CD82, CDKN1A, CORO1A, CREG1, CSF2RB, CST3, CXCL10, CXCL16, CXCL9, DMXL2, EEF1A1, EEF1B2, EEF1G, EMB, EZR, FCMR, FCRL3, FCRL5, FCRLA, FTH1, GBP1, GPX1, GSN, IDO1, IFI30, IFITM3, IL4I1, IRAG2, LAP3, LBH, LDHB, LGALS2, LTBR, MAP4K1, MS4A1, NFATC2, NINJ1, NPM1, PAX5, PDCD4, PDLIM1, PTPRCAP, RACK1, RASSF4, RPL10A, RPL11, RPL12, RPL13, RPL13A, RPL15, RPL17, RPL18, RPL18A, RPL19, RPL23, RPL23A, RPL29, RPL3, RPL30, RPL32, RPL36A, RPL4, RPL5, RPL6, RPL7, RPL7A, RPL8, RPL9, RPLP0, RPS11, RPS14, RPS15A, RPS16, RPS17, RPS18, RPS3, RPS3A, RPS4X, RPS5, RPS6, RPS8, RPS9, RPSA, S100A11, SAT1, SECTM1, SEL1L3, SEPTIN1, SERPING1, SIGLEC1, SLAMF7, SLC31A2, SLC38A1, SOD2, SPI1, SYTL1, TBC1D10C, TMEM176A, TMEM176B, TMSB10, TNFAIP2, TNFRSF13B, TNFSF13B, TXN, TYMP, TYMS, TYROBP, WARS1, ZYX

Column: 13059_2017_1385_MOESM4_ESM.xlsx-Gene_Sets-c1-specifc
Genes (80): ADA2, AIF1, AKR1A1, ANXA5, ANXA6, ATP6V1B2, BTG1, CALHM6, CASP1, CCR1, CCR5, CD63, CD68, CSF1R, CTSB, CTSC, CTSD, CTSL, CTSS, CYBB, DUSP6, EGR2, FBP1, FCER1G, FCGR1A, FCGR3A, FCN1, FGL2, FTL, FYB1, GIMAP5, GLRX, GLUL, HLA-DRB3, IFIT3, IGSF6, ITGAX, ITGB2, KCTD12, LCP2, LGALS3, LILRB1, LILRB4, LST1, LYZ, MAFB, MPEG1, MYOF, NAGK, NCF2, NFAM1, P2RY6, P2RY8, PILRA, PLA2G7, PLAUR, PLXDC2, PRDX1, PSAP, PSTPIP2, PTAFR, PTGER2, PTPRE, RAB20, RAB30, RGL1, RNF13, RPS23, SAMHD1, SERPINA1, SH3BGRL3, SLAMF8, SLC43A3, SLC7A7, SLC8A1, SNX10, STAT1, SUSD6, TFEC, TGFBI

Column: 13059_2017_1385_MOESM4_ESM.xlsx-Gene_Sets-c2-specific
Genes (23): ANTXR2, ARHGDIB, BIRC3, CCDC88A, CCL19, ETV3, FSCN1, HLA-DMB, ID2, LAMP3, LAPTM5, LPXN, LYST, MARCKS, MARCKSL1, MGLL, NR4A3, NUB1, PFN1, PNRC1, PTPN6, RAB8B, SINHCAF

Column: 13059_2017_1385_MOESM3_ESM.xlsx-Reproducible_Modules-m1
Caption: further examine these five EC mDC response states and their inter-relationships, we utilized FastProject [2**3**]  Reproducible Modules and FastProject Analysis. Lists of genes exhibiting significantly high numbers of reproducible correlations as described in “Methods.” FastProject signature values and significance scores. (XLSX 408 kb)
Genes (160): ADA2, ADAMTSL4, AIF1, ALAS1, ANKRD22, ANPEP, ANXA2, ANXA5, APOL3, ARRB1, ATP6AP1, ATP6V0C, ATP6V1B2, C5AR1, CALHM6, CASP1, CCL2, CCR1, CCR5, CD274, CD4, CD63, CD68, CDKN1A, CLEC7A, CMKLR1, CREG1, CSF1R, CST3, CTSB, CTSD, CTSL, CTSS, CXCL10, CXCL16, CXCL9, CYBB, DAPK1, DMXL2, DOCK4, DPYD, DRAM1, DUSP6, EGR2, ENG, FCER1G, FCGR1A, FCGR3A, FCN1, FGL2, FPR3, FTH1, FTL, FYB1, GBP1, GBP4, GBP5, GIMAP4, GIMAP5, GK, GLIPR2, GLUL, GNS, GSN, HCK, HK3, ICAM1, IDO1, IFI30, IFI6, IFIT2, IFIT3, IFITM3, IGSF6, IL18BP, IL1RN, IL4I1, ITGAX, KCTD12, LAP3, LCP2, LGALS2, LGALS3, LILRA3, LILRA6, LILRB1, LILRB2, LILRB3, LILRB4, LST1, LTBR, LYZ, MAFB, MGAT1, MS4A7, MYOF, NCF1, NCF2, NFAM1, NFE2L2, NINJ1, NPC2, NPL, P2RY6, PGD, PILRA, PLA2G7, PLAUR, PLSCR1, PLXDC2, PSAP, PSTPIP2, PTAFR, PTGER2, PTPRE, RAB20, RASSF4, RBM47, RGL1, RNF130, RNF213, S100A11, S100A6, SAMHD1, SAT1, SDCBP, SECTM1, SERPINA1, SERPING1, SIGLEC1, SIGLEC9, SIRPB1, SLAMF7, SLAMF8, SLC31A2, SLC3A2, SLC7A7, SNX10, SOD2, SPI1, SQOR, STAT1, STX11, SUSD6, TFEC, TGFBI, TLR2, TLR4, TLR8, TMEM176A, TMEM176B, TNFRSF1A, TNFSF10, TNS3, TXN, TYMP, TYROBP, UBE2D1, VAMP5, WARS1

Column: 13059_2017_1385_MOESM3_ESM.xlsx-Reproducible_Modules-m2
Genes (71): ANXA6, BANK1, BCAS4, BCL11A, BLK, CD19, CD22, CD52, CD79A, CD79B, CD82, CORO1A, CYFIP2, EEF1A1, EMB, EZR, FCMR, FCRL3, FCRL5, FCRLA, ID3, IKZF3, IRAG2, LDHB, MAP4K1, MEF2C, MS4A1, PAX5, PDLIM1, PKIG, PTPRCAP, RPL10, RPL13, RPL13A, RPL15, RPL17, RPL18, RPL19, RPL23A, RPL27A, RPL3, RPL31, RPL32, RPL35A, RPL36A, RPL37, RPL4, RPL7A, RPLP0, RPLP1, RPLP2, RPS11, RPS12, RPS13, RPS14, RPS19, RPS20, RPS23, RPS3, RPS3A, RPS4X, RPS6, RPS8, RPSA, SEL1L3, SEPTIN1, SEPTIN6, SLC38A1, STAP1, TNFRSF13B, TPT1

Column: 13059_2017_1385_MOESM3_ESM.xlsx-Reproducible_Modules-m3
Genes (32): ASF1B, AURKB, BIRC5, CCNA2, CCNE2, CDC20, CDC45, CDCA7, CDK1, CENPM, CENPU, DTL, DUT, DYNC2I2, HMGB2, IL2RB, KIFC1, MAD2L1, MCM7, MKI67, NDC80, NPM3, NUSAP1, PCLAF, PKMYT1, RRM2, STMN1, TK1, TOP2A, TYMS, UBE2C, ZWINT

Column: 13059_2017_1385_MOESM6_ESM.xlsx-c1_vs_c3-5_Upstream_Analysis-Upstream_Regulator
Caption: next sought to uncover the common signaling pathways involved in the acquisition of the c1-enriched/CD**6**  IPA. Canonical pathways and upstream analysis for DE results: contrasts for c1 vs c3–5, c2 vs c3–5, c1 vs c2. (XLSX 203 kb)
Genes (912): A4GALT, ABCA1, ABCA4, ABCB4, ABCB7, ABCC1, ABCC8, ABCG1, ACKR2, ACOD1, ACOX1, ACTB, ACTL6A, ACTN4, ADAM15, ADAM8, ADAMTS12, ADCY7, ADCYAP1, ADCYAP1R1, ADD2, ADGRF5, ADIPOQ, ADIPOR1, ADORA2A, ADRA1A, ADRA1B, ADRA1D, ADRB2, ADRB3, AGER, AGPAT2, AHI1, AHR, AIMP2, AIP, AKT1, AKT2, AKT3, ALDH1A2, ALDH2, ALOX15, ALOX5, ANPEP, ANXA1, APAF1, APLN, APOA1, APOE, APP, AQP4, AR, ARHGAP21, ARID1A, ARID5A, ARL5B, ARNT, ARRB1, ARTN, ASCL1, ASF1A, ASXL1, ASXL2, ATF1, ATF2, ATF3, ATF4, ATG7, ATP2B2, AURKB, BACH1, BAG1, BAK1, BAX, BCL2, BCL2L1, BCL3, BCL6, BCOR, BDNF, BID, BMP6, BMPR1B, BNIP3L, BRCA1, BRD2, BRD4, BSCL2, BTK, BTNL2, BUB1B, C1QA, C3, C5, C5AR1, CACNA1A, CACNA1C, CAMP, CAPN3, CARM1, CASP3, CASP8, CAV1, CBFA2T3, CBFB, CBX1, CBX3, CBX5, CBX7, CCL2, CCL5, CCND1, CCNE1, CCR1, CCR2, CCR5, CCR6, CD14, CD163, CD200, CD27, CD274, CD28, CD38, CD3E, CD4, CD40, CD40LG, CD44, CD70, CDC20, CDH5, CDK4, CDK9, CDKN1A, CDKN1B, CDKN2A, CDX2, CEACAM1, CEBPA, CEBPB, CEBPD, CEBPE, CFB, CGAS, CHADL, CHD4, CHRNA3, CHRNA7, CHUK, CIDEC, CKS1B, CKS2, CLCN5, CLEC11A, CLEC4G, CMKLR1, CNDP2, CNOT7, CNR1, COL18A1, COL1A1, COL2A1, COMMD1, COMMD3-BMI1, CREB1, CREB3L2, CREBBP, CREM, CRKL, CSF1, CSF2, CSF2RB, CSF3, CSF3R, CTBP1, CTLA4, CTNNB1, CTSB, CTSS, CTSZ, CX3CL1, CX3CR1, CXCL10, CXCL12, CXCL2, CXCL8, CXCR3, CXCR4, CYB5R4, CYBA, CYBB, CYP2E1, CYP4F2, DAB2, DCN, DDB1, DDB2, DDIT3, DDX4, DEF6, DGCR8, DHX58, DICER1, DNAJB4, DNASE2, DNMT1, DNMT3B, DNMT3L, DOCK8, DOK2, DOT1L, DPH5, DPP4, DPY30, DRAP1, DRD1, DUSP1, DYRK1A, DYSF, E2F1, E2F3, E2F4, E2F6, E2F7, E2F8, EBF1, EBI3, ECSIT, EFNA1, EFNA3, EFNA4, EFNA5, EGF, EGFR, EGLN1, EGR1, EHF, EHMT2, EIF2AK2, EIF2AK4, EIF3E, EIF3M, ELANE, ELAVL1, ELF1, ELK1, ELK3, ELOA, ENPP2, EOMES, EP300, EP400, EPAS1, EPHB1, EPO, EPOR, ERBB2, ERFE, ERG, ERN2, ESR1, ESR2, ESRRA, ESRRB, ETS1, ETS2, EZH2, F2, F2R, F2RL1, F2RL3, FAAH, FADD, FANCC, FANCD2, FAS, FASLG, FCER1G, FCGR2A, FES, FGF1, FGF2, FGFR1, FGFR4, FH, FLT3LG, FN1, FOS, FOSL1, FOXA1, FOXL2, FOXM1, FOXO1, FOXO3, FOXO4, FOXP1, FOXP3, FRK, FST, FTH1, FUT8, G6PC3, GABPB1, GAL, GAPDH, GAST, GATA1, GATA3, GATA4, GATA6, GDF9, GFI1, GH1, GIT1, GLI2, GMFG, GMNN, GNAI2, GPER1, GPI, GPNMB, GPS2, GPX1, GRB2, GRK2, GRM5, GRN, GSK3A, GSK3B, GSTA4, GTF2B, HAS1, HAS2, HAVCR2, HCAR2, HCK, HDAC1, HDAC2, HDAC3, HDAC4, HDAC6, HES1, HIC1, HIF1A, HLA-G, HLX, HMGA1, HMGB1, HMOX1, HNF1A, HNF4A, HNRNPA2B1, HOXA3, HOXA9, HOXD10, HRAS, HRG, HRH3, HSF1, HSP90B1, HSPA9, HSPB3, HSPB6, HSPD1, HTT, ICOS, ID1, ID2, ID3, IDO1, IFNA2, IFNAR1, IFNAR2, IFNB1, IFNE, IFNG, IFNGR1, IFNL1, IFNL2, IFNL4, IFNLR1, IGBP1, IGF1, IGF1R, IGFBP3, IKBKB, IKBKE, IKBKG, IL10, IL10RA, IL11, IL12A, IL12B, IL13, IL13RA2, IL15, IL15RA, IL17A, IL17RA, IL18, IL1A, IL1B, IL1R1, IL1RAP, IL1RN, IL2, IL21, IL27, IL27RA, IL2RG, IL3, IL31, IL32, IL33R, IL37, IL4, IL5, IL6, IL7, IL7R, IL9, IL9R, ING1, ING4, INHA, INHBA, INS, INSIG1, INSR, IRAK3, IRAK4, IRF1, IRF2, IRF3, IRF4, IRF5, IRF7, IRF8, IRF9, ITGA1, ITGA4, ITGA5, ITGB1, ITGB3, ITK, JAG2, JAK1, JAK2, JAK3, JMJD1C, JUN, JUNB, JUND, KDM5B, KDR, KEAP1, KHDRBS2, KISS1R, KIT, KITLG, KL, KLF2, KLF3, KLF4, KLF5, KLF6, KLRD1, KMT2A, KMT2E, KRAS, KRT17, LAMA5, LARP1, LATS2, LBP, LDLR, LEP, LEPR, LGALS1, LGALS3, LIF, LILRB4, LIN28B, LIN9, LIPG, LMNA, LPAR1, LRAT, LRP2, LTBR, LY96, LYN, MACROH2A1, MAD2L1, MAP2K1, MAP2K3, MAP2K4, MAP2K6, MAP2K7, MAP3K7, MAP3K8, MAPK1, MAPK14, MAPK8, MAPK9, MAPKAPK2, MAPKAPK3, MAPT, MARK2, MATK, MAVS, MBNL3, MC3R, MC4R, MDM2, MED1, MED14, MEF2D, MERTK, MET, MIF, MITF, MKNK1, MMP9, MOG, MOGAT1, MRC1, MRTFA, MRTFB, MSC, MSR1, MTBP, MTF1, MTOR, MXI1, MYBL2, MYC, MYD88, NAMPT, NANOG, NCF1, NCOA2, NCOA3, NCSTN, NDRG1, NDUFA13, NEDD9, NELFA, NELFB, NEUROG1, NFAT5, NFATC1, NFATC2, NFATC3, NFE2L2, NFKB1, NFKBIA, NFKBIB, NFYA, NFYB, NFYC, NKX2-1, NLRC5, NLRP12, NLRP3, NOD2, NODAL, NOS1, NOS2, NOS3, NOTCH1, NOTCH3, NPC1, NPC2, NPPB, NPY1R, NQO1, NQO2, NR1D1, NR1H2, NR1H3, NR1I3, NR3C1, NR4A1, NR5A2, NR6A1, NSD2, NT5E, NTRK1, NTRK2, NUMB, NUPR1, OGA, OLR1, OPRK1, OSCAR, OSM, OSMR, OSTM1, OTX1, OTX2, P2RX7, P2RY14, P2RY4, PACS2, PAF1, PAK4, PARP1, PAX1, PAX2, PAX5, PAX6, PBRM1, PDCD1, PDE3A, PDE4B, PDGFB, PDLIM2, PDPK1, PECAM1, PELP1, PF4, PGF, PGR, PHLPP2, PIK3R1, PIK3R2, PIN1, PLA2G10, PLA2G2D, PLAT, PLAU, PLAUR, PLCG2, PLG, PLK2, PLK4, PLP1, PML, PNPLA2, POLG, POLR2A, POR, POU2AF1, POU2F1, POU2F2, POU5F1, PPARA, PPARD, PPARG, PPARGC1A, PPIA, PPIF, PPP1R15A, PPP2CA, PPP5C, PPRC1, PPT1, PRAME, PRDM1, PRDM8, PRF1, PRKAA1, PRKAA2, PRKACA, PRKAG3, PRKCA, PRKCD, PRKCE, PRKCZ, PRL, PRNP, PROCR, PRTN3, PSEN1, PSMB10, PSMB8, PSMB9, PTEN, PTGDS, PTGER1, PTGER2, PTGER4, PTGES, PTGS2, PTH, PTK2, PTPN6, PTTG1, PTX3, RAB7B, RABL6, RAC1, RAC2, RAF1, RALBP1, RARA, RARG, RARRES2, RASSF1, RB1, RBCK1, RBL1, RBL2, RBPJ, RBX1, RCAN1, REL, RELA, RELB, REN, RET, RETNLB, RGS10, RHO, RHOA, RHOB, RHOC, RHOH, RICTOR, RIGI, RIPK2, RLN2, RNASE1, RNASE2, RNF128, ROCK1, RORA, RORC, RPS6KA4, RPS6KA5, RPSA, RPTOR, RRP1B, RUNX1, RXRA, RXRB, S100A10, S100A6, S100A8, S100A9, S1PR2, S1PR3, SAA1, SAMSN1, SASH1, SAT1, SATB1, SBDS, SCD, SCGB3A2, SDHA, SELPLG, SEMA7A, SERPINA1, SH3BP2, SHC1, SLAMF1, SLC13A1, SLC4A1, SLC5A8, SMAD3, SMAD4, SMAD7, SMARCA2, SMARCA4, SMARCB1, SMARCC1, SMARCE1, SNCA, SOCS1, SOCS3, SOD1, SOD2, SOX11, SOX2, SOX4, SOX7, SP1, SP3, SP4, SPDEF, SPHK2, SPI1, SPIB, SPP1, SPTAN1, SQSTM1, SRC, SREBF1, SRF, SRSF1, SSTR2, STAP2, STAT1, STAT2, STAT3, STAT4, STAT5A, STAT5B, STAT6, STIM1, STING1, STK11, STK40, STUB1, SWAP70, SYK, SYVN1, TAB1, TAL1, TAPBP, TASP1, TBK1, TBP, TBX21, TCF3, TCF7L2, TERT, TET2, TFEB, TFEC, TFRC, TGFB1, TGFB3, TGFBR1, TGM2, THBS4, THRA, THRB, TICAM1, TIGIT, TIMP1, TIRAP, TLR1, TLR2, TLR3, TLR4, TLR5, TLR7, TLR9, TNF, TNFAIP2, TNFAIP3, TNFRSF18, TNFRSF1A, TNFRSF1B, TNFRSF25, TNFSF10, TNFSF11, TNFSF12, TNFSF14, TNFSF9, TNK1, TOLLIP, TP53, TP63, TP73, TRA, TRADD, TRAF2, TRAF3, TRAF6, TRB, TREM1, TRIM21, TRIM24, TRIM29, TRPM2, TRPV4, TSC1, TSC2, TSC22D3, TWIST1, TXK, TXN, TXN2, TXNIP, TYK2, TYR, TYRO3, TYROBP, UBE3A, UBP1, UCN, UCP1, UNC5B, USP18, UXT, VCAN, VCP, VEGFA, VHL, VIP, VIPR1, VSIR, VSX2, VTN, WAS, WNT5A, WT1, WWTR1, YY1, ZBED1, ZBTB16, ZBTB7B, ZC3HAV1, ZFHX3, ZFP36, ZMPSTE24, ZNF423

Column: 13059_2017_1385_MOESM6_ESM.xlsx-c2_vs_c3-5_Upstream_Analysis-Upstream_Regulator
Genes (447): ABCA4, ABCB7, ACHE, ACOX1, ACVR2A, ADAMTS12, ADAR, ADIPOQ, ADIPOR1, ADORA2A, AHI1, AHR, ALDH3A1, AMPH, ANG, APLNR, APP, ARID4A, ARMC10, ATF1, ATF2, ATF3, ATF4, ATF7, ATP2B4, AURKB, BCAR1, BCL3, BCL6, BCOR, BDNF, BHLHE41, BMP10, BMP15, BMP6, BNIP3L, BRF1, BTG2, BTK, BTNL2, C3, CACNA1C, CALR, CAMP, CAPN3, CARM1, CAV1, CCNI, CCT5, CD1D, CD28, CD40, CD40LG, CD44, CDC42, CDH13, CDKN2A, CEBPA, CHADL, CHUK, COLEC12, COMMD3-BMI1, CR2, CREB1, CREBBP, CRKL, CSF2, CST5, CTLA4, CTNNB1, CTNNBIP1, CTSD, CUZD1, CXCR2, CXCR4, CXXC1, CYBA, CYP26B1, DAZ2, DCN, DDB2, DDX3X, DGCR8, DHX8, DMD, DMTF1, DNASE1L3, DOT1L, DPY30, DRAP1, DTNBP1, DYSF, EBF1, EBF2, ECSIT, EFNB1, EGF, EIF2AK3, ELAVL1, ELOA, EP300, EPAS1, ERBB2, ERBIN, ERCC1, ESRRA, ETS1, EYA4, EZH2, FAAH, FADD, FANCD2, FAS, FBXW8, FERMT3, FGF1, FGF2, FGFR1, FHIT, FKBP1A, FKBPL, FLI1, FLT3LG, FMR1, FOLR1, FOXL2, FOXO1, FOXO3, FOXP3, FRMD6, FZD9, GABPA, GAPDH, GATA2, GCGR, GDF15, GDF9, GH1, GLI1, GMNN, GNB1, GNB2, GPS2, GPX1, GRHL2, GTF2B, GZMB, H1-10, H2AZ1, HDAC3, HIF1A, HMGN1, HMOX1, HNF4A, HNRNPA2B1, HOXA3, HOXA9, HOXC8, HOXD10, HSPA9, HTT, ID2, ID3, IFI16, IFNAR1, IFNG, IFNL1, IFNL4, IFNLR1, IGF1R, IKBKB, IKBKG, IKZF1, IL10, IL10RA, IL12B, IL13, IL18, IL1A, IL1B, IL1RN, IL2, IL21, IL21R, IL27, IL3, IL36B, IL36G, IL4, IL6, IL7R, ING4, INS, INSR, IPMK, IRAK3, IRAK4, IRF1, IRF4, IRF5, IRF7, IRF8, IRF9, IRS1, ISCU, ITGB2, IVNS1ABP, JAK3, JUN, JUNB, KAT6A, KAT7, KDM1A, KDM2B, KLF16, KLF2, KLF4, KLF5, KRAS, KRIT1, LARP1, LILRB4, LONP1, LRP8, LYL1, MAP2K1, MAP2K4, MAP2K6, MAP2K7, MAP3K7, MAPK1, MAPK8, MAPK9, MAPT, MED1, MEF2C, MET, MIF, MSC, MTA2, MTA3, MTBP, MTOR, MXD3, MXD4, MYC, MYO1C, MYOCD, MYOD1, MYOG, MYT1, N4BP2L2, NAB2, NASP, NBEAL2, NCF2, NCOR1, NCOR2, NCR2, NDUFS1, NEK6, NELFA, NELFB, NELFE, NEUROG1, NFE2L2, NFKB1, NFKB2, NGF, NOD2, NODAL, NOXO1, NQO1, NR1I3, NR3C1, NR3C2, NR4A1, NUCLEOLIN, NUMBL, OGA, PAEP, PAF1, PAX2, PAX3, PAX5, PAX7, PBK, PCLAF, PDCD1LG2, PDE3A, PDE4B, PDPK1, PIGR, PLAAT4, PLK2, PLK4, PLSCR1, PML, POLG, POLR2A, POU2F2, PPARA, PPP2R2A, PPP2R5B, PPP5C, PRDM8, PRKAA1, PRKCD, PRKCE, PRKDC, PRL, PRMT5, PRPF19, PSEN1, PSMA1, PTGER4, PTGES, PTGS2, PTH, PURA, RAC1, RASSF5, RASSF6, RBM5, RELA, RELB, RHO, RHOC, RICTOR, RIPK2, RNASE1, RNASE2, RNF126, RORA, RPL12, RPL35A, RPLP2, RPN2, RPS6KA4, RPS6KA5, RPTOR, RRP1B, RUNX1, RUNX3, RXRA, RYR1, RYR3, S100A10, S100A8, S100A9, SALL2, SAT1, SATB1, SCARA3, SCARA5, SETBP1, SHC1, SLAMF6, SLC13A1, SLC29A1, SMAD3, SMAD4, SMAD7, SMARCA4, SMARCC1, SND1, SNW1, SNX17, SOD1, SOD2, SOX11, SOX2, SOX4, SPHK1, SPI1, SPRY2, SRC, SRF, STAT1, STAT2, STAT3, STAT5A, STAT5B, STAT6, STOX1, TAB1, TAB2, TADA2B, TADA3, TAF6, TAL1, TBX5, TCF12, TCF21, TCF3, TCF7L2, TCP1, TERF2, TERT, TET2, TFAP2A, TFAP2C, TFRC, TGFA, TGFB1, TGM2, THRA, TLN1, TLR1, TLR2, TLR3, TLR4, TLR7, TLR8, TLR9, TMEM184A, TNF, TNFRSF1A, TNFSF15, TNFSF18, TP53, TP73, TRA, TRB, TREM1, TRNAU1AP, TSC1, TSC2, TWSG1, U2AF2, VCAN, VEGFA, VHL, WAS, WDR82, WNT16, WT1, ZBED1, ZBTB16, ZBTB5, ZBTB7C, ZFHX3, ZFYVE16, ZNF217, ZNF423, ZNF451, ZNF613

Column: 13059_2017_1385_MOESM6_ESM.xlsx-c1_vs_c2_Upstream_Analysis-Upstream_Regulator
Genes (620): ABCB7, ABCC1, ACAN, ACKR1, ACKR2, ACOX1, ACVR2A, ACVRL1, ADAM19, ADCY7, ADIPOQ, ADORA2A, AHR, AHSG, AICDA, AKAP8, ANXA1, AP3B1, APBA3, APOE, APOH, APP, ARHGAP21, ARID3B, ARNT, ASCL2, ATE1, ATG7, ATP2A1, ATP2B2, ATP5F1A, ATP6AP2, ATP6V1B1, AVP, AZI2, AZU1, BAX, BCL6, BDNF, BGN, BID, BIRC2, BRD2, BRMS1, BST2, BTK, BTLA, BTNL2, C5AR1, CACNA1A, CAMP, CAPN1, CASP10, CASP8, CASZ1, CBFA2T3, CBX5, CCDC134, CCDC88B, CCL2, CCL5, CCR1, CCR2, CCR4, CCR5, CD1D, CD200, CD247, CD274, CD28, CD300LD, CD38, CD3E, CD40, CD40LG, CD44, CD7, CDC42BPB, CDH1, CDKN1A, CDKN2A, CDKN2C, CEACAM3, CEBPA, CEBPB, CEBPD, CGA, CHRNA3, CHUK, CLCN5, CLDN7, CLEC11A, CLEC2D, CLEC4D, CLEC7A, CNTF, COL18A1, COL2A1, COL9A1, COMMD1, COMP, CRBN, CREBBP, CRKL, CSF1, CSF2, CSF3, CSF3R, CSK, CTNNB1, CTSB, CTSD, CTSZ, CUX1, CUZD1, CXCL16, CXCR2, CYBB, CYLD, CYP2E1, CYP4F2, DAZ2, DEF6, DGKZ, DICER1, DNAJB6, DNASE2, DOCK8, DOK2, DPP4, DSG1, DUOXA1, DUSP1, DUSP10, DYSF, EBF2, EBI3, ECSIT, EFNA3, EFNA4, EFNA5, EFNB1, EGF, EGFR, EGR1, EIF2B2, EIF4G2, ELANE, ELN, EP300, ERBB2, ERG, ERP29, ESR1, ESRP2, ETS1, ETS2, EXOC7, EZH2, FABP5, FANCC, FAS, FASLG, FBLN5, FCER1A, FCER1G, FCGR1A, FCGR2A, FERMT3, FGR, FOLR1, FOXA2, FOXN1, FOXO1, FOXP3, FPR2, FXYD5, FYN, G6PC3, GABRA2, GAPDH, GAS6, GATA1, GATA6, GDF2, GDF9, GFI1, GFRA2, GHRHR, GIPR, GLI2, GNAI1, GNAI2, GPER1, GPI, GPS2, GPX1, GRN, GSK3A, GSK3B, GUCY2C, H1-10, HAVCR2, HBP1, HDAC11, HGF, HIF1A, HLA-DRB1, HLA-G, HMGB1, HNF1A, HNF4A, HNRNPL, HNRNPU, HOXA1, HOXA9, HPS1, HRG, HRH2, HSP90B1, HSPA8, HTT, HYOU1, ID2, ID3, IDH2, IDO1, IFNA10, IFNA14, IFNA16, IFNA2, IFNA21, IFNA5, IFNA6, IFNA7, IFNA8, IFNAR1, IFNB1, IFNG, IFNGR1, IFNL1, IFNL2, IFNLR1, IKBKB, IKBKE, IKBKG, IL10, IL10RA, IL10RB, IL13, IL15, IL15RA, IL17A, IL18BP, IL18R1, IL1A, IL1B, IL1RAPL1, IL1RN, IL2, IL21, IL21R, IL25, IL27, IL2RA, IL2RG, IL3, IL32, IL36G, IL4, IL5, IL6, INSIG1, INSR, IPMK, IRAK1BP1, IRAK4, IRF1, IRF3, IRF4, IRF5, IRF7, IRF8, IRF9, ISG15, ITGAE, ITGAL, ITGB1, ITGB7, ITK, JAK1, JAK2, JPH2, JUN, JUND, KDELR1, KDM1A, KDM4B, KDM4D, KIT, KITLG, KPNA1, KRAS, KRT17, LAIR1, LAMA5, LAX1, LCK, LEP, LEPR, LGALS3, LGALS3BP, LIF, LILRA3, LILRA4, LIMA1, LITAF, LOXL2, LRIG1, LRP1, LTBR, LY96, LYL1, MAF1, MAP2K1, MAP3K14, MAP3K2, MAP3K8, MAPK1, MAPK14, MAPKAPK3, MAVS, MEFV, MFGE8, MID2, MIF, MIGA2, MMP9, MRTFA, MRTFB, MSX1, MSX2, MTOR, MTUS1, MUC1, MXD3, MXD4, MYB, MYBL2, MYD88, MYT1, NAB2, NAGLU, NCF4, NCR2, NCSTN, NDUFAF3, NDUFV1, NEK6, NFATC2, NFATC3, NFE2L2, NFKB1, NFKB2, NFKBIA, NFKBIE, NFX1, NGF, NKX3-1, NLRP12, NOD2, NODAL, NOS2, NOS3, NOTCH1, NPC1, NPC2, NPY, NPY2R, NPY5R, NR3C1, NR4A1, NR6A1, NRTN, NTN1, ODC1, OGA, OLR1, OSM, P2RX7, PAF1, PARP1, PAX3, PBK, PBX2, PDCD1, PDCD1LG2, PDE4A, PDE4B, PDLIM2, PF4, PFKFB3, PGF, PLA2G2D, PLAU, PLAUR, PLCB3, PLCE1, PLCG1, PLCG2, PLG, PLK2, PLK4, PML, PODXL, POLG, POU2F1, POU5F1, PPARD, PPARG, PPID, PPIF, PPP1R15A, PPP2CA, PPP2R5C, PRCP, PRKAA2, PRKACA, PRKCA, PRKCD, PRKDC, PRL, PRMT2, PRNP, PRTN3, PSEN1, PSEN2, PSMA1, PTAFR, PTGDR, PTGER2, PTGER4, PTGES, PTGS2, PTPN12, PTPN22, PTPN23, PTPN6, PTPRCAP, PTX3, QKI, RAB10, RAB7B, RAC2, RAMP1, RAN, RARG, RASGRF2, RASGRP4, RBM5, RBP3, REL, RELA, RELB, RET, RETNLB, RGS10, RHO, RICTOR, RIGI, RNASE1, RNASE2, RNF122, ROR1, RPL13A, RPN2, RPS6KA3, RPSA, RRP1B, RSPO3, RUNX1, RUNX3, RXRA, RXRB, S100A8, SAMSN1, SASH1, SATB1, SCARB2, SCGB3A2, SELPLG, SEMA7A, SERPINA1, SERPINA12, SHC1, SIGIRR, SLC16A1, SLC40A1, SLC4A1, SMAD3, SMAD4, SMARCA4, SMPD1, SNCA, SND1, SNX17, SOCS1, SOCS3, SOD1, SOX4, SP1, SP3, SP4, SPDEF, SPHK1, SPI1, SPIB, SPRY2, SRI, SSTR2, STAMBP, STAP2, STAT1, STAT2, STAT3, STAT4, STAT5A, STAT5B, STAT6, STK4, STK40, STXBP1, STXBP2, SYK, SYVN1, TBK1, TET2, TFEB, TFRC, TGFA, TGFB1, TGFBR1, TGM2, THOC1, THRB, TICAM1, TIGIT, TLN1, TLR2, TLR3, TLR4, TLR7, TLR8, TLR9, TNF, TNFRSF1A, TNFRSF25, TNFSF11, TNFSF12, TNFSF14, TNFSF15, TNFSF18, TNFSF4, TNFSF9, TNK1, TNNC1, TNNI3, TOLLIP, TP53, TP63, TP73, TRAF1, TRAF2, TRAF3, TRAF5, TRAFD1, TREM1, TRIM13, TRIM24, TRIM25, TRIM27, TRIM36, TRIM37, TRIM38, TRIM58, TRIM66, TRIM8, TRIM9, TRPV5, TSC1, TSC2, TUBB3, TWIST2, TXN2, TYR, TYRO3, UCN, UCN2, ULBP1, UNC5B, USP13, USP18, USP25, VEGFA, VTCN1, WAS, WNT3A, WNT5A, WWP2, WWTR1, XDH, ZC3H12A, ZFHX3, ZFP36, ZFP36L1, ZFP64, ZNF148, ZNF224, ZNF282, ZNF613
